Paper: PMC7746835 (part 1 of 4)
Gene lists read by software from the paper's tables and supplementary files (Rummagene). Names were converted to human gene symbols, whatever the organism studied; row order is not kept.

Column: DataSheet_3.xlsx-Table_S1-Supplementary_Table_S1_The_115_metabolism_associated_genes_used_for_classification
Caption: above metabolic genes had significant risks on survival of patients in training set ( **Table S1**)  Click here for additional data file
Genes (115): SLC2A3, KCND1, SLC39A14, NOS2, COX18, ARSL, GALNS, GYG2, PDSS1, HMGCL, SLC39A8, AGPAT5, GALNT7, SMPDL3A, TPK1, CHST14, ACBD4, ACOX1, SLC23A3, ENO3, HSD17B1, COQ10A, CDS1, KCNJ11, PDE1B, GLA, MSRA, GSR, ATP6V1B2, CACNA1D, PI4K2B, ENTPD4, SLC10A3, NAT1, PPA2, PNPLA7, ENO2, NUDT6, SLC35D1, ALDH2, RYR2, NDUFB6, GPX3, HMGCR, COQ2, FAR2, SLC12A2, CLCN3, MFNG, MAN2A1, KCTD1, KCNE3, ELOVL6, LPCAT2, SLC19A1, ABCA7, SUCLG2, INPP5E, ATP2A1, VDAC3, AGMAT, ACAT2, CATSPERB, GAL3ST2, SLC4A4, TRPV4, ALDOB, ACADSB, ADCY4, LCAT, KCNJ14, ABCC5, IDUA, SFXN1, FUCA1, PRPS2, SULT1B1, CYB5A, SLC4A3, FDFT1, HSD17B4, MAN2C1, GLRX, KCNC3, GALE, SLC23A2, NDOR1, SLC13A4, KCTD9, ABHD4, ASRGL1, CLYBL, ASAH1, GLCE, HYAL1, ALG14, ATP6V1C2, SLC20A2, ABHD6, ALOX12, MGST2, ACOT11, CPT1C, SDHB, CYB5R4, POFUT4, SLC4A2, NOS1AP, PLCH2, KCTD7, ACAA2, SLC43A3, B4GALT6, NUDT18, PCCA

Column: DataSheet_3.xlsx-Table_S2-Unnamed_1
Caption: above metabolic genes had significant risks on survival of patients in training set ( **Table S1**)  Click here for additional data file
Genes (100): AGL, ALDH1L1, CAD, HPRT1, NEU1, CYP1A2, GOT1, DOLK, SPTLC1, CKMT1A, CDO1, POMT1, TAT, ACACA, ADSL, FDFT1, MT-ND1, SHMT1, PANK4, GADL1, GLUD1, MTHFR, CHIA, MPI, OXSM, GFPT1, SDS, MDH1, ARG1, PAH, PIK3C3, ACAT2, XYLT2, GAMT, IDO1, HAL, MTR, CTH, ABCA1, GBE1, DDC, OTC, ALDOA, ABCA4, BST1, ABCD1, CBS, PTGS1, PLA2G10, TBXAS1, GCH1, CYP17A1, GAPDH, CYP39A1, ALAD, B3GALT1, AADAT, NFS1, ACLY, ANXA1, CRLS1, GGT7, CYP11B2, SIRT1, ALAS2, AASS, HK3, GALM, CYP1A1, NADSYN1, PNPO, HYAL2, CYP2C9, UGDH, ACOD1, CYP11A1, ACSS1, ELOVL6, DBH, AACS, ALDH1A1, GPD1L, AKR1A1, GLS2, AKR1C1, RFK, GGCX, NUDT9, MGAM, PIGA, LIAS, KL, PAPSS1, GALNT5, GLYCTK, AMD1, BCAT2, PLPP1, QPRT, AHCY

Column: DataSheet_3.xlsx-Table_S2-Unnamed_2
Caption: above metabolic genes had significant risks on survival of patients in training set ( **Table S1**)  Click here for additional data file
Genes (95): ACO1, POMT2, PDXK, CKMT1B, PGS1, AMT, HK1, CD38, MGAM2, GUSB, AMD1, ACAT1, NMNAT1, CDO1, AZIN1, NTPCR, GALNTL6, SPTLC2, AGPS, MDH2, ALDOB, PANK1, GCK, ALDH7A1, B3GNT5, CTH, ALAS1, FLAD1, ACSS2, UGT2A1, CARM1, CYP2C9, ALDH1A2, GPD1, CYP11B1, BCAT1, SHMT2, UROC1, ACMSD, NAPRT, PMM2, CYP2D6, CYP11A1, HYAL1, CMPK1, ALDH2, GAD1, SIRT2, TDO2, QDPR, GNPNAT1, GOT2, ADSS2, CHIT1, ADPRM, MKNK1, ALPL, SQLE, PIGH, PLA2G2D, NEU3, DDC, ACACB, PTGS2, CYP17A1, ABCD2, LIPT2, PAPSS2, SDSL, CALM1, LRAT, CBS, GALK1, GLUD2, HLCS, GGT6, ARG2, NAT2, AKR1B1, MTM1, GOT1, HSD17B12, DPAGT1, VKORC1, IMPDH1, AKR1C2, MT-ND2, DHODH, MTR, ADH1A, XYLT1, GATM, CYP51A1, ASS1, COQ2

Column: DataSheet_3.xlsx-Table_S2-Unnamed_3
Caption: above metabolic genes had significant risks on survival of patients in training set ( **Table S1**)  Click here for additional data file
Genes (102): HACD2, PTPMT1, LSS, MTRR, UGT2A1, CYP19A1, COMT, TAT, POMGNT1, ALAS2, ALDH1A3, ALDH3A2, STS, CYP11B2, AKR1C3, B4GALT7, SCLY, CMPK2, AMDHD1, AFMID, ADH1B, CYP3A4, ASL, ALPI, PTGIS, BCAT2, IL4I1, GAA, UGT2A3, PLA2G2E, ADH1A, AOC3, MT-ND3, GALT, SPAM1, OPN1LW, PANK3, CSAD, HEXA, HSD3B7, GAD2, GALNT17, GPI, GLUL, HADH, B3GALT2, GGT1, QDPR, BHMT, ACAT1, FDX1, MCAT, NAT1, ACLY, CALM2, PNMT, ALG5, GLUD1, PDXP, BTD, ACAT2, HMGCS1, SLC18A2, CS, PMM1, NMNAT2, IDO2, HK2, GPD2, CKM, COQ3, ALDOC, GOT2, NUDT5, ACAA2, SPTLC3, SIRT3, UMPS, AGXT, CYCS, ACSS3, NEU4, GSK3A, CYP11B1, DHFR, BLVRB, BPNT1, PNP, OAZ1, ADSS1, AADAT, APLF, DHCR24, PLA2G4A, PLPP3, TPK1, IMPDH2, PIGC, LIPT1, ACO2, EARS2, MTMR1

Column: DataSheet_3.xlsx-Table_S2-Unnamed_4
Caption: above metabolic genes had significant risks on survival of patients in training set ( **Table S1**)  Click here for additional data file
Genes (102): TAMM41, AKR1C4, KYAT3, FDXR, COQ6, ARG2, GMPS, B4GALT1, GSK3B, ALDH1B1, NMNAT3, ADH1B, CPS1, DOT1L, GALE, HACD1, DLD, CHFR, TH, PLA2G3, CALM3, B3GALT6, PTGS1, QDPR, GANC, HADHA, CTH, CS, MTMR2, BDH1, GRHPR, SIRT4, OGA, CYP51A1, GPD1, PGM1, CNDP1, BPNT2, CSAD, UGT2A3, AFMID, DDO, BCKDHA, OGDHL, CTPS1, MT-ND4, CYP21A2, ALG13, ADH1C, GOT2, HMGCS2, FDX1, DHCR7, FMO1, ACAT2, CKMT1A, CYP1B1, FASN, SULT2B1, HKDC1, GGT5, CH25H, CES1, CMPK1, GMPPB, TYR, OPN1MW, CPOX, CYP17A1, ALPP, THTPA, FTCD, CYP2A6, AHCY, SLC18A2, GALNT11, ACO2, KDSR, NEU2, CARM1, PANK2, ACAD9, PLPP2, BCAT1, NME4, HEXB, OAZ2, UGT2B17, AOC2, ASS1, AK1, HYAL4, PHOSPHO2, IL4I1, PIGQ, EPRS1, NMRK1, BHMT, B3GALT5, CBR1, GPAM, DERA

Column: DataSheet_3.xlsx-Table_S2-Unnamed_5
Caption: above metabolic genes had significant risks on survival of patients in training set ( **Table S1**)  Click here for additional data file
Genes (95): SUOX, FECH, KYAT1, MTMR3, EBP, ALDH7A1, MAOB, CBS, CTPS2, ALPG, EHHADH, NMRK2, FBP1, KMO, CYP7B1, PIGP, GAMT, GGCT, BCKDHB, CYP21A2, GPAT2, QPRT, OPN1SW, TPMT, G6PC1, XDH, ACADL, GPD2, DMGDH, ADH1C, PLA2G2F, GSTA5, ASNS, SELENOI, GYG1, SLC18A2, PTGS2, ARG1, CARNS1, ADH4, DLAT, B4GALT2, PPCS, AK2, FMO2, BDH2, PGM2, HDC, OXSM, MCAT, CA13, FDXR, B3GAT3, HSD17B2, HPD, HACD4, GLYCTK, ALAD, CMPK2, PRXL2B, UGT2B17, COQ5, ALG14, FDX1, GADL1, GMPPA, GLB1, OGT, UGT2B11, HYAL3, HMGCR, MACROD1, AKR1D1, HAAO, FUT1, OAZ3, ACO1, CKMT2, CERS2, UGP2, AOX1, MT-ND4L, PAH, SIRT5, NAGK, CPS1, ACOT12, TH, BHMT2, OGDH, TM7SF2, SI, GALNT12, CRABP1, GCK

Column: DataSheet_3.xlsx-Table_S2-Unnamed_6
Caption: above metabolic genes had significant risks on survival of patients in training set ( **Table S1**)  Click here for additional data file
Genes (89): HGD, OPLAH, HACD3, HNMT, GYS1, HMGCL, DPM1, ACAT2, GALNT13, CRABP2, GMDS, CA1, FDX1, UGT2B28, TH, CHDH, IDO1, MAOA, PGM1, ADH5, ADO, DLST, DBT, ALDH9A1, CSGALNACT1, COMT, PPCDC, CHPT1, NOS1, HSD3B1, HSD17B3, PGAM1, PGM3, FUT2, UGP2, NAMPT, DHFR, FMO5, CKB, GPAT4, MT-ND5, CNDP2, SIRT6, XDH, GUSB, CERS3, MSMO1, PIGY, ACADM, CYP7A1, MTR, MACROD2, DDC, HEXA, RBP1, CYCS, HSD17B1, FBP2, BHMT, AK3, VIM, UGT2B11, FOLH1, NIT2, HPGDS, MVK, ACSS1, B4GALT3, NME6, MDH1, KYNU, DLD, HMBS, DHODH, GSTA2, MTMR4, PRPS1L1, ODC1, TXNRD1, ADH4, FDFT1, PLA2G12A, NT5C2, COQ7, FDXR, PSAT1, GLS2, ECHS1, OLAH

Column: DataSheet_3.xlsx-Table_S2-Unnamed_7
Caption: above metabolic genes had significant risks on survival of patients in training set ( **Table S1**)  Click here for additional data file
Genes (85): NOS2, HSD3B2, HMGCS1, G6PD, DLD, MRM2, NT5C1A, GSTA4, ACAT1, ACSL6, CERS6, PGAM2, OXSM, DPM2, IDO2, PAOX, ADH5, IDS, TXNRD2, MAT2B, ENPP1, CYP26A1, CSGALNACT2, GCDH, GPAT3, PPOX, FAXDC2, PTGDS, GLUD1, AOC1, RBP3, SIRT7, CYP11A1, GSTZ1, ABAT, PLA2G12B, GFUS, CHDH, ALDH3B1, ACADS, UGT2B28, NAPRT, ITPA, CEPT1, CKMT1B, NQO1, HEXB, MTMR8, COMT, FDXR, CYP27A1, MDH2, UAP1, PGM2, FOLR1, HSD3B1, AKR1B1, GGT7, FDPS, CA6, PRPS2, PMVK, POR, HAAO, ST3GAL3, DHFR2, GPT2, MT-ND6, GYS2, GALNT14, ADH6, HSD17B2, UROS, DLST, ACSS2, NME1, TECR, ETHE1, FUT3, FMO3, GCLC, AK4, OARD1, UGT1A6, NME7

Column: DataSheet_3.xlsx-Table_S2-Unnamed_8
Caption: above metabolic genes had significant risks on survival of patients in training set ( **Table S1**)  Click here for additional data file
Genes (86): FAH, PECR, GGCX, ACADM, ST3GAL3, FH, ENPP3, CTH, MVD, MAT2A, SRM, MAT1A, CHSY3, HEXD, GOT2, MTMR6, FUT9, CYP8B1, NDUFS1, PIGL, GSTO2, MCEE, UGT1A6, ADH6, NME2, AKR1B10, GALNT16, UROD, ALDH2, UAP1L1, TXNRD3, HSD17B3, MTHFR, FOLR2, PLA2G1B, PARG, CA7, CYP26B1, ACSL4, ACADS, ALDH3B2, RDH10, IDUA, SRD5A1, FPGS, STAR, GCLM, AK5, ACYP1, HK3, FMO4, PGM3, HSD3B1, AGPAT1, ADH7, HADHA, UGT1A4, GPT, GPI, HMGCS2, PLA2G10, PTGES, AZIN2, ACSM1, GGT6, NMRK1, NSDHL, ACMSD, KMO, NT5C1B, GGPS1, PGAM4, ACAA2, NOS3, CYP11B1, CERS1, HSD3B2, NADK, ACADVL, PRPS1, MPST, DPM3, PGM1, SAT1, CES1, FPGT

Column: DataSheet_3.xlsx-Table_S2-Unnamed_9
Caption: above metabolic genes had significant risks on survival of patients in training set ( **Table S1**)  Click here for additional data file
Genes (88): POR, GNE, OGDHL, NT5C, ST3GAL4, SMS, SRD5A2, DNMT1, UROS, CYP2C19, ACADM, AKR1A1, ACYP2, SCD, CPOX, UGT1A1, EHHADH, AGMAT, TYR, SMOX, TST, PPAT, FPGS, ALDH3A2, HADHA, CA12, ARSB, NME3, BPGM, GSTM4, FUT4, NDUFS2, MAT2B, GGH, PGM2, AKR1B10, NMRK2, HSD17B7, ACSL1, CYP11B2, GBA3, ACAT1, RDH11, HMGCR, PLA2G5, AKR1D1, VKORC1, IDH1, FCSK, PHKA1, GPT, NADK2, PIGW, GGT1, MTMR7, H6PD, ACSM2A, PLA2G2D, AGXT, ALDH1A3, GSS, CYP26C1, ADH7, NME4, PARP1, IDI1, INMT, GLS2, PTGES2, MAT2A, ATIC, CHSY1, ALG1, HSD3B1, KYAT1, HK1, AGPAT2, NNMT, MAN2C1, ECHS1, PCCA, CERS4, HSD3B2, OXCT1, CES2, COASY, UGT1A4, GALNT15

Column: DataSheet_3.xlsx-Table_S2-Unnamed_10
Caption: above metabolic genes had significant risks on survival of patients in training set ( **Table S1**)  Click here for additional data file
Genes (85): EHHADH, ABO, AMD1, DHRS9, SRD5A1, PPOX, AKR1C4, PCCB, GGT5, VKORC1L1, ALDH1A1, RDH12, KYAT3, PAPSS2, OXCT2, PTS, UGT1A3, NNT, NDUFS3, LAP3, GALNT18, PCMT1, GYS2, IVD, IDI2, FUT7, ODC1, OGDH, PLA2G2E, ALDH1B1, ALDH3A1, GSTT2, GART, EBP, AASDHPPT, ECHS1, IDH2, GLS, CHPF, PGM3, AGXT2, CA5B, MTR, AKR1B1, PHKA2, NME1, UGT1A1, ENOSF1, MTMR14, NME4, HSD3B2, CYP17A1, HPSE, SMOX, ADPGK, POR, GPLD1, TKFC, HK2, SMS, UGT2A1, SQOR, NT5M, RENBP, PTGES3, CERS5, HMGCS1, AGPAT5, SRD5A3, OTC, DNMT3A, ACSL5, ALG2, GCSH, MAN2B1, PLA2G2A, SCD5, ACSL1, TH, PARP10, ACSM4, PHGDH, HADHA, CYP2B6, PFKL

Column: DataSheet_3.xlsx-Table_S2-Unnamed_11
Caption: above metabolic genes had significant risks on survival of patients in training set ( **Table S1**)  Click here for additional data file
Genes (80): HADH, DHCR24, GLYAT, CA14, B4GALT1, CYP3A5, PARP11, ALDH7A1, ASS1, GSTT1, ACSM5, NANS, HMGCS1, KYNU, NT5C3A, SLC1A4, STAR, HADHB, ACSL3, AKR1C2, PHKB, AKR1A1, POR, PAPSS1, FDPS, MAN2B2, GLUL, ACADSB, SRD5A2, GK2, IDH3A, SRM, UGT2B10, ALG11, PLA2G3, ASAH1, SLC1A3, FADS2, PEMT, SLC27A5, NDUFS4, PFAS, PSAT1, ECHS1, GMPS, ALDH1B1, FABP5, HPD, PI4KA, NME6, FECH, UGT1A3, BAAT, VNN1, NME3, PLA2G2C, PIGM, GALNTL5, HPSE2, GYS1, SPR, CYP19A1, MGAT5B, GCDH, HKDC1, ANPEP, HK3, PFKM, RDH5, DCT, GGH, PPP1CA, UGT2A3, MMUT, AOC3, LCLAT1, DNMT3B, CHPF2, ALDH1A2, HSD17B7

Column: DataSheet_3.xlsx-Table_S2-Unnamed_12
Caption: above metabolic genes had significant risks on survival of patients in training set ( **Table S1**)  Click here for additional data file
Genes (77): STAR, QDPR, PFKP, PI4KB, GK, GSTM3, NME1-NME2, HK1, PARP12, ASAH2, ALG3, GLDC, SLC22A13, DSE, LRAT, GYG1, NT5C3B, NDUFS5, ACSL4, GLUD2, RDH8, PNMT, SEPHS2, MANBA, GSTA5, AOC2, PSPH, UGT1A9, UGT2B10, AKR1C3, PIGX, PPP1CB, MAT2A, ACSBG1, TYRP1, SMS, UGT2B17, ACAT2, NANP, AMACR, PLA2G2F, HMGCS2, HAO2, IMPDH1, ACAD8, B3GALT4, IDH3B, GGPS1, MBOAT1, GALNT10, AWAT1, CYP1A1, PLA2G4E, IDI1, SC5D, DOT1L, ACSM3, CA9, HIBCH, TDO2, B4GALT2, UMPS, ALDH1A3, ALDH2, ASL, GOT1, PHKG1, HADHA, ELOVL5, SLC1A5, SGSH, ALDH9A1, GCK, VNN2, PAICS, COX10, HSD17B10

Column: DataSheet_3.xlsx-Table_S2-Unnamed_13
Caption: above metabolic genes had significant risks on survival of patients in training set ( **Table S1**)  Click here for additional data file
Genes (75): PPP1CC, AWAT2, AK9, PGD, EHHADH, NT5C1B-RDH14, PIGV, SEPHS1, IDH3G, ACACA, ALG9, ALDH3A2, CA3, HGSNAT, ACSL5, ACOX2, RBP1, MTHFD1, STS, HK2, ACSM2B, UGT2B7, NDUFS6, DDC, NPL, PLA2G12A, COX15, UGT2B11, G6PC1, GOT2, HADHA, ACAT1, HAO1, UGT1A9, EZH2, DHCR7, MAT2B, ALDH1B1, CYP11B1, PHKG2, GCAT, MECR, MBOAT2, CHST11, B4GALT3, ALDH2, GPAM, IMPDH2, AMD1, FADS1, MTAP, PARP14, PLA2G4A, ACER2, PDSS1, ENGASE, GALNT2, ADSS1, ASPA, MOCS1, MGST1, BCAT2, RHO, ACSBG2, PRMT1, LBR, SLC25A11, PI4K2A, CYP1B1, ADSL, GSTA2, B3GAT1, SLC25A12, GYG2, GLUD1

Column: DataSheet_3.xlsx-Table_S2-Unnamed_14
Caption: above metabolic genes had significant risks on survival of patients in training set ( **Table S1**)  Click here for additional data file
Genes (74): PGLS, UGT1A10, GSTA4, SLC25A12, SULT1E1, B4GALT4, UGT2B7, RLBP1, GAMT, SLC25A15, ACACB, PLA2G12B, RBP4, SULT2A1, HSD17B4, HKDC1, HYKK, ALG12, CYP21A2, ATIC, FUCA1, G6PC2, ECHS1, NDUFAB1, JMJD7-PLA2G4B, NT5E, PIGN, ALDH3A2, ACER1, PPT1, GALNT3, PNPT1, PPP1CA, MRI1, ELOVL2, AOC1, BCO1, MMAB, UGT2B28, ALDH7A1, AGPAT3, CA5A, TAT, NAGLU, BCAT1, MTHFD1L, ALAS1, ACSL6, ADSS2, MGST3, PRMT5, PDSS2, EHHADH, MDH1, PI4K2B, LIPA, CMAS, B3GAT2, PSTK, CPS1, PAICS, CAT, GBE1, PARP15, PPP1R3A, DBH, MOCS2, CYP11B2, ALDH2, CHST12, ACSM6, NDUFS7, HNMT, GPAT2

Column: DataSheet_3.xlsx-Table_S2-Unnamed_15
Caption: above metabolic genes had significant risks on survival of patients in training set ( **Table S1**)  Click here for additional data file
Genes (71): AGPAT4, CHST13, GRHPR, ACSF3, L2HGDH, ALG6, MLYCD, SCP2, NMNAT3, DHDDS, GSTP1, SLC25A13, PLA2G4B, ALDH1B1, PIGB, CYB5R1, GALNS, MDH2, PYGL, APRT, MAOB, SEPSECS, ACOX3, CHST10, IL4I1, RDH10, GNMT, PPP1R3B, SULT2A1, PNMT, PFAS, HMOX1, AKR1D1, FUCA2, G6PC3, SMOX, RPE65, PIP5K1C, PPP1CB, GALNT1, CD36, PHYKPL, LSS, ALAS2, DPYD, FUT9, ALDH9A1, GOT1, ALDH3A1, ENTPD3, CA8, UGT1A6, PFKM, PARP16, ADSL, CEL, ECHS1, UGT1A10, CYP3A4, MTHFD2, UGT1A8, HADH, PGM1, NDUFS8, PRMT6, ACER3, GSTO2, PLA2G1B, GPAT4, ACSM1, APIP

Column: DataSheet_3.xlsx-Table_S2-Unnamed_16
Caption: above metabolic genes had significant risks on survival of patients in training set ( **Table S1**)  Click here for additional data file
Genes (68): ACOX1, PLA2G5, MAOB, ALDH3A2, GLB1, MTHFD2L, NT5C2, CYB5R3, ALG8, GALNT6, PGM2, ALDH2, PFKP, FUT4, GNPAT, NMNAT1, MSMO1, ENTPD8, SOAT2, ABAT, MAOA, DLAT, DPYS, SLC36A4, HMOX2, PPT2, GOT2, OGT, GPAT3, DEGS1, GSTM4, HADH, UGT1A8, HSD17B8, PARP2, PIGF, PYGM, CYP3A43, HNMT, HPD, RDH16, AKR1C4, CYP1A1, ACSM2A, PLA2G4C, CA2, NUS1, PPP1R3C, ACOT8, AGA, PPP1CC, UGT1A4, RNMT, PGP, ASPNAT, PPAT, ACAT2, GSTM1, NDUFV1, PIPOX, ALDH7A1, UGT1A5, GAD1, MPC1, CHST3, COMT, ENOPH1, PIP5K1A

Column: DataSheet_3.xlsx-Table_S2-Unnamed_17
Caption: above metabolic genes had significant risks on survival of patients in training set ( **Table S1**)  Click here for additional data file
Genes (68): GALNT4, BAAT, CYP3A5, PCCA, MAOB, PIGO, PRPS1, ADPRM, CA4, SOAT1, PPP1R3D, EOGT, HSD17B10, HSD11B1, CHST7, ENTPD1, MVD, PIP5K1B, STRA6, GSTT2, UGT1A1, PYGB, GNS, NDUFV2, HADHA, CYP1A2, CYB5R2, ASH1L, PLA2G4D, ACSM2B, NMNAT2, RIMKLB, UPB1, DLD, GPT2, UGT1A5, GBA1, MTHFR, NT5C1A, PLA2G2A, MARS2, CBR4, SETDB1, LCT, FNTA, ALDH9A1, AGXT, OGDH, FUT5, PARP3, ALDH3B1, PPP1R3A, AGPAT1, MIF, MAOA, GSTM5, IL4I1, GAD2, SLC5A8, ALG10, ACAT1, ELOVL1, BLVRA, DEGS2, PFKL, ADI1, ALDH3A2, UGT2B15

Column: DataSheet_3.xlsx-Table_S2-Unnamed_18
Caption: above metabolic genes had significant risks on survival of patients in training set ( **Table S1**)  Click here for additional data file
Genes (63): POFUT1, NDUFV3, ALDH1B1, KYAT3, ELOVL2, GPT, PARP4, ALDH3B2, FUT6, OGDHL, CYP2R1, FBP1, HSD11B2, SGMS1, ENPP1, CHST15, PIP5KL1, GLUL, PLPP1, MTR, TAT, LALBA, GBA2, AOC3, GSTT1, AGL, PLA2G2C, UGT2B15, HTD2, RIMKLA, ALG10B, SUV39H2, SLC7A5, ALDH3B1, ABAT, DOT1L, CANT1, MAOA, UGT1A3, NT5C1B, CYB5R5, KMT5A, PRPS1L1, PPP1R3E, PCCB, HEXA, MGST2, MVK, GALNT9, BLVRB, CYP26A1, GADL1, ACSM3, AGPAT2, FNTB, ACAA1, PPP1R3B, GLO1, CYP3A7, UGT1A7, TTR, GPAA1, PLA2G4F

Column: DataSheet_3.xlsx-Table_S2-Unnamed_19
Caption: above metabolic genes had significant risks on survival of patients in training set ( **Table S1**)  Click here for additional data file
Genes (57): HEXB, ACSM4, NDUFA1, PRPS2, UGT1A7, ENPP3, ALDH5A1, ENTPD4, AKR1C1, ACOT4, ALDH7A1, CYP7A1, GRHPR, EHMT2, NT5C, RCE1, GALNT7, SGMS2, MECR, OCRL, NSDHL, SHMT2, FOLH1, UGT2A1, AMY1C, ELOVL3, CYP26B1, UGT2B10, PLPP3, PARP6, FUT7, PLA2G4E, NAGS, PC, IL4I1, AOC3, UST, GSTA1, POFUT2, CYP27B1, ECHDC1, STT3A, ACAA2, CYB5R4, PIGK, B4GALT1, PLA2G6, MTRR, GSTM3, AGPAT5, KYAT1, PPP1R3C, FBP2, ALDH3B2, AOC2, UGT2B4, ALDH1A3

Column: DataSheet_3.xlsx-Table_S2-Unnamed_20
Caption: above metabolic genes had significant risks on survival of patients in training set ( **Table S1**)  Click here for additional data file
Genes (56): GLDC, CYP26C1, NUDT12, PCK1, UGT1A9, STT3B, ELOVL4, ACOT2, SHMT1, UGT2A3, INPP5B, ACSS1, HADHB, MAT1A, UGT2B4, UGT2A2, ENTPD5, NDUFA2, CYP7B1, MFNG, PLPP2, SARDH, NT5M, TAF9, ASPA, CHST14, PLA2G4A, ALDH9A1, ALDH3A1, AADAT, SMPD1, ALDH1A3, PFKFB1, DNMT1, RBKS, ACY1, PARP8, HAGH, GSTM2, HK3, ST3GAL6, EHMT1, PMVK, ZMPSTE24, AOC2, CYP24A1, HMGCS1, MGST1, PIGS, PLB1, LCLAT1, AMY2A, B4GALT2, GALNT8, MCEE, PPP1R3D

Column: DataSheet_3.xlsx-Table_S2-Unnamed_21
Caption: above metabolic genes had significant risks on survival of patients in training set ( **Table S1**)  Click here for additional data file
Genes (56): ABHD14A-ACY1, PLAAT3, SC5D, ICMT, PCCA, PCK2, LPIN1, ALDOA, ELOVL5, PARP9, KMT2A, LFNG, ALDH3A1, ALDH3B1, CNDP1, NADSYN1, ENTPD6, GSTA3, JMJD7-PLA2G4B, INPP5E, ST8SIA1, NDUFA3, HAGHL, DNMT3A, GAD1, UGT2A2, SHMT1, AMT, NT5C3A, FDX1, AMY1A, SMPD2, PIGT, POC1B-GALNT4, SULT1E1, MAT2A, GLA, PPP1R3E, UGT2B7, MBOAT1, CYP2A13, MMUT, EXTL2, UGT2B17, GLDC, RGN, MGST3, CARNS1, PFKFB2, TPH2, RPN1, HK1, ACSS2, ACOT1, HMGCS2, MIOX

Column: DataSheet_3.xlsx-Table_S2-Unnamed_22
Caption: above metabolic genes had significant risks on survival of patients in training set ( **Table S1**)  Click here for additional data file
Genes (57): ALDH3B2, PIGU, PTGS1, EXTL3, ALDOB, CNDP2, DNMT3B, ACOT7, PCYOX1, PCCB, ACSS3, UGT1A10, HSD17B1, DPYD, RGN, GSTO1, FDXR, SMPD3, NT5C3B, PLA2G4B, AMT, SYNJ1, RPE, CARNMT1, COXFA4, RPN2, GAD2, KMT2D, RNF146, FADS2, PFKFB3, CTPS1, SOAT1, PYGB, ALOX15, UGDH, MBOAT2, LDHA, SUCLG1, AKR1B1, B3GNT2, PDHA1, TPH1, C1GALT1, RFNG, AMY2B, LPIN3, HK2, CYP2A6, SHMT2, NAMPT, GSTP1, DLD, MAT2B, HMGCL, ELOVL6, UGT2B11

Column: DataSheet_3.xlsx-Table_S2-Unnamed_23
Caption: above metabolic genes had significant risks on survival of patients in training set ( **Table S1**)  Click here for additional data file
Genes (56): GSTT2B, SUCLG2, GCSH, RPIA, LDHAL6A, CPT1A, SQLE, MRM2, EXTL1, KMT2C, PFKFB4, DLD, CYP2A7, HKDC1, C1GALT1C1, SYNJ2, SMPD4, UGT1A8, GSTM1, DAD1, TIPARP, ALDOC, HMGCLL1, B4GAT1, HSD11B1, CARNS1, CNDP2, PYGL, MCEE, ELOVL7, ACOX3, CYP1A2, HSD17B2, CD38, NT5C1B-RDH14, ST6GAL1, DPYS, COXFA4L2, CTPS2, ALDH1A3, ABAT, SLC19A1, UGP2, PDHA2, DDC, PTGS2, AMY1B, AKR1B10, LPIN2, PLA2G4C, UGT2B28, AGPAT3, ALDH2, PGAP1, BAAT, AHCYL2

Column: DataSheet_3.xlsx-Table_S2-Unnamed_24
Caption: above metabolic genes had significant risks on survival of patients in training set ( **Table S1**)  Click here for additional data file
Genes (55): PDHB, HSD17B12, KMT2B, MMUT, GCSH, UPB1, DGKZ, CYP2C8, CYP2B6, HSD11B2, DAO, PTGES, MAOB, AHCYL1, AMDHD2, SAT2, PIGZ, POLR1A, EXT1, UGT1A6, PLA2G4D, ENPP7, NDUFA5, UGT1A5, TREH, SUCLA2, TM7SF2, ALDH3A1, TUSC3, PYGM, TIGAR, MSRB2, LDHAL6B, ALDH3A2, PFKM, B3GNT3, ST6GAL2, ACOX1, OXCT1, AGPAT4, AKR1A1, CNDP1, GSTK1, CPT1B, NT5E, TNKS, BST1, HSD17B6, BPGM, GSTM5, TALDO1, PIK3CA, ALDH5A1, SLC25A32, GCNT1

Column: DataSheet_3.xlsx-Table_S2-Unnamed_25
Caption: above metabolic genes had significant risks on survival of patients in training set ( **Table S1**)  Click here for additional data file
Genes (51): MAOA, SDHA, KMT2E, DGKD, HACD2, PLPP1, GCNT3, HSD17B7, SLC46A1, GNPNAT1, LDHB, PNP, DLAT, HYI, MGST2, TNKS2, HSD17B1, ADH1A, MSRB3, PFKP, PLA2G4F, HIBCH, PIK3CD, EXT2, NADK, ALDH6A1, TKT, ACAA1, POLR1B, DDOST, UGT2B15, CRYL1, B3GLCT, CYP2C18, CYP2C9, GLUD2, OXCT2, NDUFA6, PIGG, PGM1, UGT1A4, B3GNT4, KHK, SAT1, CPT2, AHCY, AGXT2, CERK, PTGES2, ALDH1B1, HPGDS

Column: DataSheet_3.xlsx-Table_S2-Unnamed_26
Caption: above metabolic genes had significant risks on survival of patients in training set ( **Table S1**)  Click here for additional data file
Genes (49): AACS, HIBADH, HSD17B8, GCNT2, LDHAL6A, PLPP1, GCNT4, DLD, GLUD1, ADH1B, SORD, UGT1A1, CYP2C19, DGKI, ALDH1L2, PIK3CB, TKTL1, CRAT, PLA2G6, HPRT1, NADK2, SDHB, ZC3HAV1, MTAP, HACD1, NSD1, POLR1H, ALDH2, MAOB, PLPP3, GLYCTK, POGLUT1, ALDH7A1, NDST1, GATM, HADHA, BCAT2, EPHX1, PFKL, PGM2, PTGES3, DOLPP1, LDHC, GSTA1, UGT1A7, GNPDA1, RPE, NDUFA7, HSD17B12

Column: DataSheet_3.xlsx-Table_S2-Unnamed_27
Caption: above metabolic genes had significant risks on survival of patients in training set ( **Table S1**)  Click here for additional data file
Genes (49): ADH1C, CYP2B6, HSD17B12, GXYLT1, BCAT1, CYP2J2, UGT1A3, ALDH6A1, NSD2, ALDH9A1, PLPP3, CROT, LDHD, LDHAL6B, A3GALT2, SDHC, MTFMT, MGAM, HOGA1, GSTM2, ALDH4A1, GAMT, HACD4, HK3, EHHADH, BDH1, PLPP2, RPEL1, MOGS, NNT, UGT2B4, DGKA, CYP2C8, ALDH3A2, NDST2, MAOA, ST3GAL1, NDUFA8, HSD17B2, POLR1F, IMPDH1, PIK3CG, TKTL2, AKR1B1, GNPDA2, PLB1, ATIC, CBR1, ENO1

Column: DataSheet_3.xlsx-Table_S2-Unnamed_28
Caption: above metabolic genes had significant risks on survival of patients in training set ( **Table S1**)  Click here for additional data file
Genes (47): MDH1, SDHD, ADH7, SULT2A1, NOS1, NDST3, HSD17B3, IMPDH2, DGKE, CHDH, AGXT2, ALDH1B1, ECHS1, GXYLT2, FTCD, LDHA, CBR3, GANAB, GLUL, GSTA3, MTHFR, AFMID, CYP2E1, ENO2, MGAM2, NNMT, UGT2B10, AKR1B10, ALDH2, CYP1A1, GFPT2, HACD3, HK1, NDUFA9, PTEN, PLPP2, LPIN1, PLAAT3, UGT2A2, GLYCTK, NSD3, B3GALNT1, POLR1E, CYP2C9, BDH2, ST3GAL2, XYLB

Column: DataSheet_3.xlsx-Table_S2-Unnamed_29
Caption: above metabolic genes had significant risks on survival of patients in training set ( **Table S1**)  Click here for additional data file
Genes (43): ENO3, NDST4, LPCAT4, LDHB, GUSB, TECR, NOS2, AOX1, CYP1A2, MAN1B1, ALDOC, ALDH7A1, MDH2, NME6, GAA, CAD, GCLC, GFPT1, POLR2A, INPP5D, HSD17B6, CYP3A4, UGT1A9, ST6GALNAC1, ALDH3A2, GART, PRXL2B, SGPP1, GSTO1, MTR, ADH4, GBGT1, SETD1B, HK2, IDNK, LPIN3, NDUFA10, COLGALT1, SUCLA2, ETFA, AKR1B1, ACADM, DGKB

Column: DataSheet_3.xlsx-Table_S2-Unnamed_30
Caption: above metabolic genes had significant risks on survival of patients in training set ( **Table S1**)  Click here for additional data file
Genes (44): ME1, GLS2, GANC, SUCLG1, CYP3A43, RPEL1, NDUFAB1, BHMT, DGKH, ALDH1B1, LDHC, ADH5, UGT2B7, UXS1, A4GALT, POLR2B, NOS3, INPPL1, MAN1A2, AKR1B10, HKDC1, NME7, B3GNT6, LPIN2, ETFB, ALDH9A1, GSTT2B, SGPP2, CYP2A6, GLCE, TBXAS1, SETD1A, MTFMT, MTRR, FBP1, ALDOA, COLGALT2, HSD17B7, ENPP6, GCLM, CYP3A4, CYP3A5, MLYCD, ACOT4
